Source: Rummagene, which extracts columns of genes from supplementary tables. Genes are given as human symbols even where the study used another organism, and not in the table's order.

Genes (9): CTSC, KIF11, TANK, NTRK1, PHPT1, MELK, PKP3, TNRC6C, ABTB2
Column: 41467_2021_22975_MOESM7_ESM.xlsx-4_Genesets_used-Unnamed_424
Caption: the core eTreg cell genes, including BATF, CCND2, CCR8, TNFRSF18, and VDR, (Supplementary Data **4**)  Supplementary Data 4

Genes (10): METRNL, SUN2, TWF2, TPCN2, H1-5, SGMS1, PHTF2, IL13, TAS2R14, NRARP
Column: 41467_2021_22975_MOESM7_ESM.xlsx-4_Genesets_used-Unnamed_425
Caption: the core eTreg cell genes, including BATF, CCND2, CCR8, TNFRSF18, and VDR, (Supplementary Data **4**)  Supplementary Data 4

Genes (8): PICALM, ZNF282, YBX3, GLA, ARC, CX3CR1, TRIM10, TAS2R9
Column: 41467_2021_22975_MOESM7_ESM.xlsx-4_Genesets_used-Unnamed_426
Caption: the core eTreg cell genes, including BATF, CCND2, CCR8, TNFRSF18, and VDR, (Supplementary Data **4**)  Supplementary Data 4

Genes (9): TATDN2, CLIC3, PKHD1, SFMBT2, HMGB3, TMEM71, PON2, PIGW, TRIM24
Column: 41467_2021_22975_MOESM7_ESM.xlsx-4_Genesets_used-Unnamed_427
Caption: the core eTreg cell genes, including BATF, CCND2, CCR8, TNFRSF18, and VDR, (Supplementary Data **4**)  Supplementary Data 4

Genes (9): SFXN2, ITPRIPL1, NFIX, SPRY1, TBX22, LRG1, PIM1, SKA3, TRPM1
Column: 41467_2021_22975_MOESM7_ESM.xlsx-4_Genesets_used-Unnamed_428
Caption: the core eTreg cell genes, including BATF, CCND2, CCR8, TNFRSF18, and VDR, (Supplementary Data **4**)  Supplementary Data 4

Genes (10): TBXAS1, MARS2, BUB1, ZFP41, RASGEF1A, TSC22D1, TBX3, CLEC7A, PIM2, MYO1E
Column: 41467_2021_22975_MOESM7_ESM.xlsx-4_Genesets_used-Unnamed_429
Caption: the core eTreg cell genes, including BATF, CCND2, CCR8, TNFRSF18, and VDR, (Supplementary Data **4**)  Supplementary Data 4

Genes (7): TWF2, PIP5K1B, NIPAL4, CITED1, TSHZ3, TCEA1, MS4A6A
Column: 41467_2021_22975_MOESM7_ESM.xlsx-4_Genesets_used-Unnamed_430
Caption: the core eTreg cell genes, including BATF, CCND2, CCR8, TNFRSF18, and VDR, (Supplementary Data **4**)  Supplementary Data 4

Genes (9): PITPNB, TSPAN31, CYP7B1, TTC29, FCGR3A, ABCB10, TCEAL7, LTK, RPL6
Column: 41467_2021_22975_MOESM7_ESM.xlsx-4_Genesets_used-Unnamed_431
Caption: the core eTreg cell genes, including BATF, CCND2, CCR8, TNFRSF18, and VDR, (Supplementary Data **4**)  Supplementary Data 4

Genes (9): KIF2C, CC2D2B, TXNDC17, NAGA, USP20, PITRM1, CIMIP2A, DYNLT2, IL17RA
Column: 41467_2021_22975_MOESM7_ESM.xlsx-4_Genesets_used-Unnamed_432
Caption: the core eTreg cell genes, including BATF, CCND2, CCR8, TNFRSF18, and VDR, (Supplementary Data **4**)  Supplementary Data 4

Genes (9): MAFB, CHPF, ZBED2, TEX15, LTA4H, UMPS, VWA5A, AURKB, PJA1
Column: 41467_2021_22975_MOESM7_ESM.xlsx-4_Genesets_used-Unnamed_433
Caption: the core eTreg cell genes, including BATF, CCND2, CCR8, TNFRSF18, and VDR, (Supplementary Data **4**)  Supplementary Data 4

Genes (7): PKD1L3, NEU1, PTPN12, TPX2, CHEK1, SMC6, UNC45B
Column: 41467_2021_22975_MOESM7_ESM.xlsx-4_Genesets_used-Unnamed_434
Caption: the core eTreg cell genes, including BATF, CCND2, CCR8, TNFRSF18, and VDR, (Supplementary Data **4**)  Supplementary Data 4

Genes (10): UNC93B1, PKD2, RAB39A, CDCA2, ICAM2, HSPA1A, TFRC, PORCN, KIF22, PLCB3
Column: 41467_2021_22975_MOESM7_ESM.xlsx-4_Genesets_used-Unnamed_435
Caption: the core eTreg cell genes, including BATF, CCND2, CCR8, TNFRSF18, and VDR, (Supplementary Data **4**)  Supplementary Data 4

Genes (9): SLC35G3, ZBTB10, UQCC1, POLA1, RPL37, MKI67, PLA2G15, SLC25A10, XKRX
Column: 41467_2021_22975_MOESM7_ESM.xlsx-4_Genesets_used-Unnamed_436
Caption: the core eTreg cell genes, including BATF, CCND2, CCR8, TNFRSF18, and VDR, (Supplementary Data **4**)  Supplementary Data 4

Genes (10): USP22, TMEM41A, CCR9, HJURP, RGS6, SOCS1, N4BP3, PLD6, ADGRG1, THADA
Column: 41467_2021_22975_MOESM7_ESM.xlsx-4_Genesets_used-Unnamed_437
Caption: the core eTreg cell genes, including BATF, CCND2, CCR8, TNFRSF18, and VDR, (Supplementary Data **4**)  Supplementary Data 4

Genes (9): PLEKHB2, ITPR3, TTK, VANGL1, COMT, PYCR1, C17orf107, EYA2, THAP2
Column: 41467_2021_22975_MOESM7_ESM.xlsx-4_Genesets_used-Unnamed_438
Caption: the core eTreg cell genes, including BATF, CCND2, CCR8, TNFRSF18, and VDR, (Supplementary Data **4**)  Supplementary Data 4

Genes (9): ANXA1, UBE2C, FAM174B, PLOD1, ITPRIPL2, ALDH4A1, GADD45G, TRIM37, TLCD1
Column: 41467_2021_22975_MOESM7_ESM.xlsx-4_Genesets_used-Unnamed_439
Caption: the core eTreg cell genes, including BATF, CCND2, CCR8, TNFRSF18, and VDR, (Supplementary Data **4**)  Supplementary Data 4

Genes (8): VPS13D, ZPBP2, SIPA1L2, MND1, CRLF2, TMEM108, TBC1D15, PLP2
Column: 41467_2021_22975_MOESM7_ESM.xlsx-4_Genesets_used-Unnamed_440
Caption: the core eTreg cell genes, including BATF, CCND2, CCR8, TNFRSF18, and VDR, (Supplementary Data **4**)  Supplementary Data 4

Genes (8): BTLA, SLAMF6, ZDHHC8, TMPO, PLPP1, VSX1, MT-ATP6, PCLAF
Column: 41467_2021_22975_MOESM7_ESM.xlsx-4_Genesets_used-Unnamed_441
Caption: the core eTreg cell genes, including BATF, CCND2, CCR8, TNFRSF18, and VDR, (Supplementary Data **4**)  Supplementary Data 4

Genes (8): PLSCR3, TNFRSF4, TNFRSF9, MED7, CCNB1, FDFT1, MAFG, VWA1
Column: 41467_2021_22975_MOESM7_ESM.xlsx-4_Genesets_used-Unnamed_442
Caption: the core eTreg cell genes, including BATF, CCND2, CCR8, TNFRSF18, and VDR, (Supplementary Data **4**)  Supplementary Data 4

Genes (9): VWDE, TNFRSF18, TOR1AIP2, KIF23, SH3BP1, CAMK2B, SERINC3, SERPINI1, PMAIP1
Column: 41467_2021_22975_MOESM7_ESM.xlsx-4_Genesets_used-Unnamed_443
Caption: the core eTreg cell genes, including BATF, CCND2, CCR8, TNFRSF18, and VDR, (Supplementary Data **4**)  Supplementary Data 4

Genes (9): RBL2, LSM11, EXOC4, PMCH, TMPRSS6, WDFY3, BFSP1, TRIM36, CDC20
Column: 41467_2021_22975_MOESM7_ESM.xlsx-4_Genesets_used-Unnamed_444
Caption: the core eTreg cell genes, including BATF, CCND2, CCR8, TNFRSF18, and VDR, (Supplementary Data **4**)  Supplementary Data 4

Genes (9): PNO1, TRPM3, COMMD9, BTBD19, GCNT1, CCRL2, RUMY4, STX17, WDR25
Column: 41467_2021_22975_MOESM7_ESM.xlsx-4_Genesets_used-Unnamed_445
Caption: the core eTreg cell genes, including BATF, CCND2, CCR8, TNFRSF18, and VDR, (Supplementary Data **4**)  Supplementary Data 4

Genes (9): GRAMD2B, PCK2, RRM2, MSR1, GSTT2, WDR7, TSPAN2, PPP1R26, PNPO
Column: 41467_2021_22975_MOESM7_ESM.xlsx-4_Genesets_used-Unnamed_446
Caption: the core eTreg cell genes, including BATF, CCND2, CCR8, TNFRSF18, and VDR, (Supplementary Data **4**)  Supplementary Data 4

Genes (10): GPR155, CCN4, STARD4, PLS3, HAUS8, TSPAN8, PNPT1, ITGA1, PDGFA, RASSF2
Column: 41467_2021_22975_MOESM7_ESM.xlsx-4_Genesets_used-Unnamed_447
Caption: the core eTreg cell genes, including BATF, CCND2, CCR8, TNFRSF18, and VDR, (Supplementary Data **4**)  Supplementary Data 4

Genes (10): CDCA5, KCTD9, PLN, ARHGEF28, WRNIP1, CUX1, TTC7A, POGK, RPL7, IFT22
Column: 41467_2021_22975_MOESM7_ESM.xlsx-4_Genesets_used-Unnamed_448
Caption: the core eTreg cell genes, including BATF, CCND2, CCR8, TNFRSF18, and VDR, (Supplementary Data **4**)  Supplementary Data 4

Genes (9): MCM6, XIRP2, TVP23A, LY6S, POLH, PCBP4, GK, ANLN, MAP4K3
Column: 41467_2021_22975_MOESM7_ESM.xlsx-4_Genesets_used-Unnamed_449
Caption: the core eTreg cell genes, including BATF, CCND2, CCR8, TNFRSF18, and VDR, (Supplementary Data **4**)  Supplementary Data 4

Genes (8): POLR1A, KCTD9, UCK2, XYLB, DGKD, RIC1, PKMYT1, UBE2I
Column: 41467_2021_22975_MOESM7_ESM.xlsx-4_Genesets_used-Unnamed_450
Caption: the core eTreg cell genes, including BATF, CCND2, CCR8, TNFRSF18, and VDR, (Supplementary Data **4**)  Supplementary Data 4

Genes (8): YBEY, POLR1B, NIP7, KIFC1, CAMSAP2, UFM1, PLEKHO1, APOBR
Column: 41467_2021_22975_MOESM7_ESM.xlsx-4_Genesets_used-Unnamed_451
Caption: the core eTreg cell genes, including BATF, CCND2, CCR8, TNFRSF18, and VDR, (Supplementary Data **4**)  Supplementary Data 4

Genes (8): UGT2B4, NDRG2, POMP, KCNA6, IGFBP4, BID, CLSTN1, ZBTB48
Column: 41467_2021_22975_MOESM7_ESM.xlsx-4_Genesets_used-Unnamed_452
Caption: the core eTreg cell genes, including BATF, CCND2, CCR8, TNFRSF18, and VDR, (Supplementary Data **4**)  Supplementary Data 4

Genes (9): CCNB2, PPA1, UTP6, ISG20, NCOA4, ZC4H2, LTA, ATF6, DUSP28
Column: 41467_2021_22975_MOESM7_ESM.xlsx-4_Genesets_used-Unnamed_453
Caption: the core eTreg cell genes, including BATF, CCND2, CCR8, TNFRSF18, and VDR, (Supplementary Data **4**)  Supplementary Data 4

Genes (8): VASH2, PPIF, CTSB, ZFAND5, DEPDC1B, KMT2D, EEF1G, EHBP1L1
Column: 41467_2021_22975_MOESM7_ESM.xlsx-4_Genesets_used-Unnamed_454
Caption: the core eTreg cell genes, including BATF, CCND2, CCR8, TNFRSF18, and VDR, (Supplementary Data **4**)  Supplementary Data 4

Genes (7): FBXO22, PPM1G, VEPH1, ZNF222, ITPR1, IKZF1, CDC45
Column: 41467_2021_22975_MOESM7_ESM.xlsx-4_Genesets_used-Unnamed_455
Caption: the core eTreg cell genes, including BATF, CCND2, CCR8, TNFRSF18, and VDR, (Supplementary Data **4**)  Supplementary Data 4

Genes (6): DTL, ZNF224, PPP1R14B, GNAO1, AKR1B10, VMP1
Column: 41467_2021_22975_MOESM7_ESM.xlsx-4_Genesets_used-Unnamed_456
Caption: the core eTreg cell genes, including BATF, CCND2, CCR8, TNFRSF18, and VDR, (Supplementary Data **4**)  Supplementary Data 4

Genes (6): VPS8, PPP1R18, CRYBG3, ZNF346, ADD3, TK1
Column: 41467_2021_22975_MOESM7_ESM.xlsx-4_Genesets_used-Unnamed_457
Caption: the core eTreg cell genes, including BATF, CCND2, CCR8, TNFRSF18, and VDR, (Supplementary Data **4**)  Supplementary Data 4

Genes (8): DENND5A, MLLT11, VSTM4, PPP3CA, DLGAP5, UTP25, ZNF366, OAZ2
Column: 41467_2021_22975_MOESM7_ESM.xlsx-4_Genesets_used-Unnamed_458
Caption: the core eTreg cell genes, including BATF, CCND2, CCR8, TNFRSF18, and VDR, (Supplementary Data **4**)  Supplementary Data 4

Genes (8): PPP4R1, WDR19, TOP2A, ANTXR2, ZNF397, FKBP2, RPS6, MAT2A
Column: 41467_2021_22975_MOESM7_ESM.xlsx-4_Genesets_used-Unnamed_459
Caption: the core eTreg cell genes, including BATF, CCND2, CCR8, TNFRSF18, and VDR, (Supplementary Data **4**)  Supplementary Data 4

Genes (8): CDC20, ZNF439, MAP7, WDR86, PPRC1, ACP3, COL20A1, EI24
Column: 41467_2021_22975_MOESM7_ESM.xlsx-4_Genesets_used-Unnamed_460
Caption: the core eTreg cell genes, including BATF, CCND2, CCR8, TNFRSF18, and VDR, (Supplementary Data **4**)  Supplementary Data 4

Genes (8): DYRK2, TCEAL9, WWOX, PRDM1, LTA, HABP2, ZNF541, ATP9A
Column: 41467_2021_22975_MOESM7_ESM.xlsx-4_Genesets_used-Unnamed_461
Caption: the core eTreg cell genes, including BATF, CCND2, CCR8, TNFRSF18, and VDR, (Supplementary Data **4**)  Supplementary Data 4

Genes (7): PRDX1, XCL1, DDX39B, KIF4A, IVD, AQP3, ZNF547
Column: 41467_2021_22975_MOESM7_ESM.xlsx-4_Genesets_used-Unnamed_462
Caption: the core eTreg cell genes, including BATF, CCND2, CCR8, TNFRSF18, and VDR, (Supplementary Data **4**)  Supplementary Data 4

Genes (8): PMCH, PRDX3, MOB3B, RPL27A, ERGIC1, DIP2A, XCL2, ZNF583
Column: 41467_2021_22975_MOESM7_ESM.xlsx-4_Genesets_used-Unnamed_463
Caption: the core eTreg cell genes, including BATF, CCND2, CCR8, TNFRSF18, and VDR, (Supplementary Data **4**)  Supplementary Data 4

Genes (8): USP24, GM2A, ZNF598, TRPC4AP, IL21, PRG2, CCL20, YTHDC1
Column: 41467_2021_22975_MOESM7_ESM.xlsx-4_Genesets_used-Unnamed_464
Caption: the core eTreg cell genes, including BATF, CCND2, CCR8, TNFRSF18, and VDR, (Supplementary Data **4**)  Supplementary Data 4

Genes (7): PRKAR1B, ELOA, ZNF613, MARK2, LITAF, ZBTB10, NXPE3
Column: 41467_2021_22975_MOESM7_ESM.xlsx-4_Genesets_used-Unnamed_465
Caption: the core eTreg cell genes, including BATF, CCND2, CCR8, TNFRSF18, and VDR, (Supplementary Data **4**)  Supplementary Data 4

Genes (7): ZNF625, SMARCD3, SPRED2, LPGAT1, MYBL2, ZC2HC1A, PRKCD
Column: 41467_2021_22975_MOESM7_ESM.xlsx-4_Genesets_used-Unnamed_466
Caption: the core eTreg cell genes, including BATF, CCND2, CCR8, TNFRSF18, and VDR, (Supplementary Data **4**)  Supplementary Data 4

Genes (8): PCSK4, MT-ND5, ZNF668, PRMT5, ZDHHC21, INAFM2, UHRF1, SYNGR2
Column: 41467_2021_22975_MOESM7_ESM.xlsx-4_Genesets_used-Unnamed_467
Caption: the core eTreg cell genes, including BATF, CCND2, CCR8, TNFRSF18, and VDR, (Supplementary Data **4**)  Supplementary Data 4

Genes (6): ZNF707, TRIM37, SMIM43, ENPP4, MAP3K14, PRNP
Column: 41467_2021_22975_MOESM7_ESM.xlsx-4_Genesets_used-Unnamed_468
Caption: the core eTreg cell genes, including BATF, CCND2, CCR8, TNFRSF18, and VDR, (Supplementary Data **4**)  Supplementary Data 4

Genes (7): MT-ATP8, ZFP1, CCR4, ZNF718, CDK1, ANXA11, PSAT1
Column: 41467_2021_22975_MOESM7_ESM.xlsx-4_Genesets_used-Unnamed_469
Caption: the core eTreg cell genes, including BATF, CCND2, CCR8, TNFRSF18, and VDR, (Supplementary Data **4**)  Supplementary Data 4

Genes (7): PSMA3, TMEM186, TYMS, IFFO2, ZNF75D, ZNF17, SAMSN1
Column: 41467_2021_22975_MOESM7_ESM.xlsx-4_Genesets_used-Unnamed_470
Caption: the core eTreg cell genes, including BATF, CCND2, CCR8, TNFRSF18, and VDR, (Supplementary Data **4**)  Supplementary Data 4

Genes (8): ZNF277, TTC27, SH3RF1, HMMR, KYAT1, FLNB, ZNF771, PSMB6
Column: 41467_2021_22975_MOESM7_ESM.xlsx-4_Genesets_used-Unnamed_471
Caption: the core eTreg cell genes, including BATF, CCND2, CCR8, TNFRSF18, and VDR, (Supplementary Data **4**)  Supplementary Data 4

Genes (6): BIRC5, HSPA4L, FOCAD, ZNF81, TNFSF9, PSMD12
Column: 41467_2021_22975_MOESM7_ESM.xlsx-4_Genesets_used-Unnamed_472
Caption: the core eTreg cell genes, including BATF, CCND2, CCR8, TNFRSF18, and VDR, (Supplementary Data **4**)  Supplementary Data 4

Genes (6): ZNF846, CEP55, ZNF362, PSMD14, NCAPG, USP12
Column: 41467_2021_22975_MOESM7_ESM.xlsx-4_Genesets_used-Unnamed_473
Caption: the core eTreg cell genes, including BATF, CCND2, CCR8, TNFRSF18, and VDR, (Supplementary Data **4**)  Supplementary Data 4

Genes (8): UBASH3B, TNF, PTGER2, ARVCF, ZNF879, PLEKHA1, DTHD1, ZNF816-ZNF321P
Column: 41467_2021_22975_MOESM7_ESM.xlsx-4_Genesets_used-Unnamed_474
Caption: the core eTreg cell genes, including BATF, CCND2, CCR8, TNFRSF18, and VDR, (Supplementary Data **4**)  Supplementary Data 4

Genes (7): VMA21, PTP4A2, CD99L2, BCAT1, RPL37A, ZNF93, ABCA7
Column: 41467_2021_22975_MOESM7_ESM.xlsx-4_Genesets_used-Unnamed_475
Caption: the core eTreg cell genes, including BATF, CCND2, CCR8, TNFRSF18, and VDR, (Supplementary Data **4**)  Supplementary Data 4

Genes (7): ZNF99, RDH12, CRAT, PTPN11, ESPL1, RPLP1, NAB1
Column: 41467_2021_22975_MOESM7_ESM.xlsx-4_Genesets_used-Unnamed_476
Caption: the core eTreg cell genes, including BATF, CCND2, CCR8, TNFRSF18, and VDR, (Supplementary Data **4**)  Supplementary Data 4

Genes (7): MARCKS, WNK4, EEF1B2, MCM10, TMPRSS3, PTPRO, RRBP1
Column: 41467_2021_22975_MOESM7_ESM.xlsx-4_Genesets_used-Unnamed_477
Caption: the core eTreg cell genes, including BATF, CCND2, CCR8, TNFRSF18, and VDR, (Supplementary Data **4**)  Supplementary Data 4

Genes (6): WDR82, STK35, MIGA1, EOMES, ZBTB32, PTRH2
Column: 41467_2021_22975_MOESM7_ESM.xlsx-4_Genesets_used-Unnamed_478
Caption: the core eTreg cell genes, including BATF, CCND2, CCR8, TNFRSF18, and VDR, (Supplementary Data **4**)  Supplementary Data 4

Genes (6): ZPBP, PUS7, RABGAP1L, NMBR, E2F8, NDFIP1
Column: 41467_2021_22975_MOESM7_ESM.xlsx-4_Genesets_used-Unnamed_479
Caption: the core eTreg cell genes, including BATF, CCND2, CCR8, TNFRSF18, and VDR, (Supplementary Data **4**)  Supplementary Data 4

Genes (8): RBPJ, ELK3, FOXP3, PYCR1, PLCG2, TCF20, SLFN5, ZPLD1
Column: 41467_2021_22975_MOESM7_ESM.xlsx-4_Genesets_used-Unnamed_480
Caption: the core eTreg cell genes, including BATF, CCND2, CCR8, TNFRSF18, and VDR, (Supplementary Data **4**)  Supplementary Data 4

Genes (8): ZZEF1, HMCES, LARP1, QTRT2, RPS3, CDC25C, PLS3, FHDC1
Column: 41467_2021_22975_MOESM7_ESM.xlsx-4_Genesets_used-Unnamed_481
Caption: the core eTreg cell genes, including BATF, CCND2, CCR8, TNFRSF18, and VDR, (Supplementary Data **4**)  Supplementary Data 4

Genes (5): TOX, RAB10, LRBA, ZC2HC1A, ASCL2
Column: 41467_2021_22975_MOESM7_ESM.xlsx-4_Genesets_used-Unnamed_482
Caption: the core eTreg cell genes, including BATF, CCND2, CCR8, TNFRSF18, and VDR, (Supplementary Data **4**)  Supplementary Data 4

Genes (7): CEP97, CA8, IRGM, MED15, RAB8B, RAB11FIP1, ACTA2
Column: 41467_2021_22975_MOESM7_ESM.xlsx-4_Genesets_used-Unnamed_483
Caption: the core eTreg cell genes, including BATF, CCND2, CCR8, TNFRSF18, and VDR, (Supplementary Data **4**)  Supplementary Data 4

Genes (6): CELSR1, HR, RAB19, SRC, POU2AF1, ARHGAP24
Column: 41467_2021_22975_MOESM7_ESM.xlsx-4_Genesets_used-Unnamed_484
Caption: the core eTreg cell genes, including BATF, CCND2, CCR8, TNFRSF18, and VDR, (Supplementary Data **4**)  Supplementary Data 4

Genes (7): SBK1, YWHAZ, RAB29, PHEX, CD86, PGAM1, ARHGAP5
Column: 41467_2021_22975_MOESM7_ESM.xlsx-4_Genesets_used-Unnamed_485
Caption: the core eTreg cell genes, including BATF, CCND2, CCR8, TNFRSF18, and VDR, (Supplementary Data **4**)  Supplementary Data 4

Genes (7): STK40, MTG1, RAB5A, CCDC85B, IL1R1, MAP3K12, KIF20A
Column: 41467_2021_22975_MOESM7_ESM.xlsx-4_Genesets_used-Unnamed_486
Caption: the core eTreg cell genes, including BATF, CCND2, CCR8, TNFRSF18, and VDR, (Supplementary Data **4**)  Supplementary Data 4

Genes (7): ULK1, SMO, KIF5C, PDCD1LG2, TNFRSF8, GLYCTK, RALB
Column: 41467_2021_22975_MOESM7_ESM.xlsx-4_Genesets_used-Unnamed_487
Caption: the core eTreg cell genes, including BATF, CCND2, CCR8, TNFRSF18, and VDR, (Supplementary Data **4**)  Supplementary Data 4

Genes (7): ARHGAP20, KCNJ15, CD80, ACVR2A, RAN, RPL14, TGFBR1
Column: 41467_2021_22975_MOESM7_ESM.xlsx-4_Genesets_used-Unnamed_488
Caption: the core eTreg cell genes, including BATF, CCND2, CCR8, TNFRSF18, and VDR, (Supplementary Data **4**)  Supplementary Data 4

Genes (6): RPL17, EPHA8, TICRR, KIFAP3, RANBP1, HEG1
Column: 41467_2021_22975_MOESM7_ESM.xlsx-4_Genesets_used-Unnamed_489
Caption: the core eTreg cell genes, including BATF, CCND2, CCR8, TNFRSF18, and VDR, (Supplementary Data **4**)  Supplementary Data 4

Genes (6): EPAS1, SEMA4B, STRIP2, ZMIZ1, REEP3, RAP1GAP2
Column: 41467_2021_22975_MOESM7_ESM.xlsx-4_Genesets_used-Unnamed_490
Caption: the core eTreg cell genes, including BATF, CCND2, CCR8, TNFRSF18, and VDR, (Supplementary Data **4**)  Supplementary Data 4

Genes (7): TRUB1, IL2RA, DNAAF4, COMT, MYH3, RAP1GDS1, RTL5
Column: 41467_2021_22975_MOESM7_ESM.xlsx-4_Genesets_used-Unnamed_491
Caption: the core eTreg cell genes, including BATF, CCND2, CCR8, TNFRSF18, and VDR, (Supplementary Data **4**)  Supplementary Data 4

Genes (5): TRPM4, RAP2A, FAM43A, VAV3, KCNK1
Column: 41467_2021_22975_MOESM7_ESM.xlsx-4_Genesets_used-Unnamed_492
Caption: the core eTreg cell genes, including BATF, CCND2, CCR8, TNFRSF18, and VDR, (Supplementary Data **4**)  Supplementary Data 4

Genes (5): ALAD, CHRNA6, RNF11, FLNC, RB1
Column: 41467_2021_22975_MOESM7_ESM.xlsx-4_Genesets_used-Unnamed_493
Caption: the core eTreg cell genes, including BATF, CCND2, CCR8, TNFRSF18, and VDR, (Supplementary Data **4**)  Supplementary Data 4

Genes (5): PRKAG1, RBBP8, GSN, IDE, RASGRP4
Column: 41467_2021_22975_MOESM7_ESM.xlsx-4_Genesets_used-Unnamed_494
Caption: the core eTreg cell genes, including BATF, CCND2, CCR8, TNFRSF18, and VDR, (Supplementary Data **4**)  Supplementary Data 4

Genes (7): RCC1, LYN, SPATA31C2, OTULINL, UBLCP1, RAB11A, EFHD2
Column: 41467_2021_22975_MOESM7_ESM.xlsx-4_Genesets_used-Unnamed_495
Caption: the core eTreg cell genes, including BATF, CCND2, CCR8, TNFRSF18, and VDR, (Supplementary Data **4**)  Supplementary Data 4

Genes (5): RYR1, RDH10, WNT5B, RUNX3, HSDL2
Column: 41467_2021_22975_MOESM7_ESM.xlsx-4_Genesets_used-Unnamed_497
Caption: the core eTreg cell genes, including BATF, CCND2, CCR8, TNFRSF18, and VDR, (Supplementary Data **4**)  Supplementary Data 4

Genes (5): PRDX1, CHMP3, REEP5, FAM78A, ZFP36L1
Column: 41467_2021_22975_MOESM7_ESM.xlsx-4_Genesets_used-Unnamed_498
Caption: the core eTreg cell genes, including BATF, CCND2, CCR8, TNFRSF18, and VDR, (Supplementary Data **4**)  Supplementary Data 4

Genes (6): TNFRSF13B, RFXAP, RPS9, COMMD10, KRI1, CREB3L2
Column: 41467_2021_22975_MOESM7_ESM.xlsx-4_Genesets_used-Unnamed_500
Caption: the core eTreg cell genes, including BATF, CCND2, CCR8, TNFRSF18, and VDR, (Supplementary Data **4**)  Supplementary Data 4

Genes (5): NCOA7, WNT10A, MYO19, BMPR2, RIOK1
Column: 41467_2021_22975_MOESM7_ESM.xlsx-4_Genesets_used-Unnamed_501
Caption: the core eTreg cell genes, including BATF, CCND2, CCR8, TNFRSF18, and VDR, (Supplementary Data **4**)  Supplementary Data 4

Genes (5): RNF157, LBH, STAMBPL1, SLC8B1, BCAT2
Column: 41467_2021_22975_MOESM7_ESM.xlsx-4_Genesets_used-Unnamed_505
Caption: the core eTreg cell genes, including BATF, CCND2, CCR8, TNFRSF18, and VDR, (Supplementary Data **4**)  Supplementary Data 4

Genes (5): IFNAR1, RNF19A, AP1S2, ST7, CDC50A
Column: 41467_2021_22975_MOESM7_ESM.xlsx-4_Genesets_used-Unnamed_506
Caption: the core eTreg cell genes, including BATF, CCND2, CCR8, TNFRSF18, and VDR, (Supplementary Data **4**)  Supplementary Data 4

Genes (5): RPL9, ESYT1, BMF, PPCS, RNF213
Column: 41467_2021_22975_MOESM7_ESM.xlsx-4_Genesets_used-Unnamed_507
Caption: the core eTreg cell genes, including BATF, CCND2, CCR8, TNFRSF18, and VDR, (Supplementary Data **4**)  Supplementary Data 4

Genes (6): MRC1, VPS54, ROPN1L, FGF11, CD200, DNAJC1
Column: 41467_2021_22975_MOESM7_ESM.xlsx-4_Genesets_used-Unnamed_508
Caption: the core eTreg cell genes, including BATF, CCND2, CCR8, TNFRSF18, and VDR, (Supplementary Data **4**)  Supplementary Data 4

Genes (5): POU6F1, STARD10, POLK, SNAPC3, RPP40
Column: 41467_2021_22975_MOESM7_ESM.xlsx-4_Genesets_used-Unnamed_511
Caption: the core eTreg cell genes, including BATF, CCND2, CCR8, TNFRSF18, and VDR, (Supplementary Data **4**)  Supplementary Data 4

Genes (6): FNBP1, LIN28A, TMEM178B, PLEKHN1, MRPS6, RPS6KA1
Column: 41467_2021_22975_MOESM7_ESM.xlsx-4_Genesets_used-Unnamed_512
Caption: the core eTreg cell genes, including BATF, CCND2, CCR8, TNFRSF18, and VDR, (Supplementary Data **4**)  Supplementary Data 4

Genes (5): PNP, RPL34, ANKEF1, RSU1, MNS1
Column: 41467_2021_22975_MOESM7_ESM.xlsx-4_Genesets_used-Unnamed_517
Caption: the core eTreg cell genes, including BATF, CCND2, CCR8, TNFRSF18, and VDR, (Supplementary Data **4**)  Supplementary Data 4

Genes (5): MAP7D1, KCTD2, SESN1, ARHGAP31, SCD
Column: 41467_2021_22975_MOESM7_ESM.xlsx-4_Genesets_used-Unnamed_520
Caption: the core eTreg cell genes, including BATF, CCND2, CCR8, TNFRSF18, and VDR, (Supplementary Data **4**)  Supplementary Data 4

Genes (5): NAA10, PTCH1, ASB18, SCFD2, SIPA1L1
Column: 41467_2021_22975_MOESM7_ESM.xlsx-4_Genesets_used-Unnamed_521
Caption: the core eTreg cell genes, including BATF, CCND2, CCR8, TNFRSF18, and VDR, (Supplementary Data **4**)  Supplementary Data 4

Genes (5): ACSF3, CDKN2D, PIP5K1C, MYO1F, SEH1L
Column: 41467_2021_22975_MOESM7_ESM.xlsx-4_Genesets_used-Unnamed_522
Caption: the core eTreg cell genes, including BATF, CCND2, CCR8, TNFRSF18, and VDR, (Supplementary Data **4**)  Supplementary Data 4

Genes (5): SFN, SELENOT, TRPV2, B3GNT5, HAL
Column: 41467_2021_22975_MOESM7_ESM.xlsx-4_Genesets_used-Unnamed_523
Caption: the core eTreg cell genes, including BATF, CCND2, CCR8, TNFRSF18, and VDR, (Supplementary Data **4**)  Supplementary Data 4

Genes (5): SGCB, ADAT1, LMAN1, CCNG1, ADI1
Column: 41467_2021_22975_MOESM7_ESM.xlsx-4_Genesets_used-Unnamed_526
Caption: the core eTreg cell genes, including BATF, CCND2, CCR8, TNFRSF18, and VDR, (Supplementary Data **4**)  Supplementary Data 4

Genes (5): SLC1A5, CELA1, MACROD1, ADRA2B, MYO5A
Column: 41467_2021_22975_MOESM7_ESM.xlsx-4_Genesets_used-Unnamed_532
Caption: the core eTreg cell genes, including BATF, CCND2, CCR8, TNFRSF18, and VDR, (Supplementary Data **4**)  Supplementary Data 4

Genes (5): MTMR3, RPL8, SLC25A5, FBXO33, PLXND1
Column: 41467_2021_22975_MOESM7_ESM.xlsx-4_Genesets_used-Unnamed_534
Caption: the core eTreg cell genes, including BATF, CCND2, CCR8, TNFRSF18, and VDR, (Supplementary Data **4**)  Supplementary Data 4

Genes (5): CCN4, BCL3, RCAN3, PACS2, SLC26A11
Column: 41467_2021_22975_MOESM7_ESM.xlsx-4_Genesets_used-Unnamed_535
Caption: the core eTreg cell genes, including BATF, CCND2, CCR8, TNFRSF18, and VDR, (Supplementary Data **4**)  Supplementary Data 4

Genes (6): SLC29A1, RACK1, EIF2AK2, SYP, MAGED2, CCL3
Column: 41467_2021_22975_MOESM7_ESM.xlsx-4_Genesets_used-Unnamed_536
Caption: the core eTreg cell genes, including BATF, CCND2, CCR8, TNFRSF18, and VDR, (Supplementary Data **4**)  Supplementary Data 4

Genes (5): MCM10, SLC35C1, F2RL1, LRRFIP2, SMAD1
Column: 41467_2021_22975_MOESM7_ESM.xlsx-4_Genesets_used-Unnamed_538
Caption: the core eTreg cell genes, including BATF, CCND2, CCR8, TNFRSF18, and VDR, (Supplementary Data **4**)  Supplementary Data 4

Genes (5): MICAL3, MYO1H, RAB19, SLC37A3, APEX1
Column: 41467_2021_22975_MOESM7_ESM.xlsx-4_Genesets_used-Unnamed_539
Caption: the core eTreg cell genes, including BATF, CCND2, CCR8, TNFRSF18, and VDR, (Supplementary Data **4**)  Supplementary Data 4

Genes (5): PGLYRP1, IFT172, SLC22A23, ZBTB38, SLC38A5
Column: 41467_2021_22975_MOESM7_ESM.xlsx-4_Genesets_used-Unnamed_540
Caption: the core eTreg cell genes, including BATF, CCND2, CCR8, TNFRSF18, and VDR, (Supplementary Data **4**)  Supplementary Data 4

Genes (5): TMEM243, IL12RB2, SLA2, SLC39A14, LAMP1
Column: 41467_2021_22975_MOESM7_ESM.xlsx-4_Genesets_used-Unnamed_541
Caption: the core eTreg cell genes, including BATF, CCND2, CCR8, TNFRSF18, and VDR, (Supplementary Data **4**)  Supplementary Data 4

Genes (5): FAR1, SLC39A8, MS4A3, ERCC6L2, SLCO4A1
Column: 41467_2021_22975_MOESM7_ESM.xlsx-4_Genesets_used-Unnamed_542
Caption: the core eTreg cell genes, including BATF, CCND2, CCR8, TNFRSF18, and VDR, (Supplementary Data **4**)  Supplementary Data 4

Genes (6): SLC43A3, DPP4, DUSP4, HSP90B1, SLC25A24, RFTN2
Column: 41467_2021_22975_MOESM7_ESM.xlsx-4_Genesets_used-Unnamed_543
Caption: the core eTreg cell genes, including BATF, CCND2, CCR8, TNFRSF18, and VDR, (Supplementary Data **4**)  Supplementary Data 4

Genes (6): TOX2, MYNN, TXNIP, RALGPS2, SLC50A1, AZIN1
Column: 41467_2021_22975_MOESM7_ESM.xlsx-4_Genesets_used-Unnamed_544
Caption: the core eTreg cell genes, including BATF, CCND2, CCR8, TNFRSF18, and VDR, (Supplementary Data **4**)  Supplementary Data 4

Genes (6): SLC6A9, IL10, SIDT1, SLBP, HAVCR1, TMEM39B
Column: 41467_2021_22975_MOESM7_ESM.xlsx-4_Genesets_used-Unnamed_545
Caption: the core eTreg cell genes, including BATF, CCND2, CCR8, TNFRSF18, and VDR, (Supplementary Data **4**)  Supplementary Data 4

Genes (5): SLC7A1, FAM124B, DUSP10, NF2, CD2AP
Column: 41467_2021_22975_MOESM7_ESM.xlsx-4_Genesets_used-Unnamed_546
Caption: the core eTreg cell genes, including BATF, CCND2, CCR8, TNFRSF18, and VDR, (Supplementary Data **4**)  Supplementary Data 4

Genes (6): SLC7A11, BICD2, CXCR6, MAP2K3, HYCC1, SH2B3
Column: 41467_2021_22975_MOESM7_ESM.xlsx-4_Genesets_used-Unnamed_547
Caption: the core eTreg cell genes, including BATF, CCND2, CCR8, TNFRSF18, and VDR, (Supplementary Data **4**)  Supplementary Data 4

Genes (6): MED14, LGALS1, CDH1, CD247, SLC7A5, AOC2
Column: 41467_2021_22975_MOESM7_ESM.xlsx-4_Genesets_used-Unnamed_548
Caption: the core eTreg cell genes, including BATF, CCND2, CCR8, TNFRSF18, and VDR, (Supplementary Data **4**)  Supplementary Data 4

Genes (6): SLC9B2, COL9A2, PHC1, FAM216A, FBXW2, ACVR1B
Column: 41467_2021_22975_MOESM7_ESM.xlsx-4_Genesets_used-Unnamed_549
Caption: the core eTreg cell genes, including BATF, CCND2, CCR8, TNFRSF18, and VDR, (Supplementary Data **4**)  Supplementary Data 4

Genes (5): SLFN12, TNIP3, BMAL1, ZWINT, PRRX2
Column: 41467_2021_22975_MOESM7_ESM.xlsx-4_Genesets_used-Unnamed_550
Caption: the core eTreg cell genes, including BATF, CCND2, CCR8, TNFRSF18, and VDR, (Supplementary Data **4**)  Supplementary Data 4

Genes (5): RAB27A, DSG2, NSG2, ASB2, SLFN12L
Column: 41467_2021_22975_MOESM7_ESM.xlsx-4_Genesets_used-Unnamed_551
Caption: the core eTreg cell genes, including BATF, CCND2, CCR8, TNFRSF18, and VDR, (Supplementary Data **4**)  Supplementary Data 4

Genes (6): TDRD7, SLFN13, THUMPD2, NTSR1, NCAPG, DAXX
Column: 41467_2021_22975_MOESM7_ESM.xlsx-4_Genesets_used-Unnamed_552
Caption: the core eTreg cell genes, including BATF, CCND2, CCR8, TNFRSF18, and VDR, (Supplementary Data **4**)  Supplementary Data 4

Paper: PMC8113485 (part 21 of 23)
